Paper: PMC9561411
Gene lists read by software from the paper's tables and supplementary files (Rummagene). Names were converted to human gene symbols, whatever the organism studied; row order is not kept.

Column: fcvm-09-979745.nxml--Gene
Caption: Mouse qPCR primers are detailed in Table 1. Human primer sequences are detailed in **Table 2**  Human qPCR primer sequencesAHRAKNAAQP1ATOH8BTG2CCL5CEBPACEBPβCREB3L1CSF3CX3CL1CXCL1CXCL10CXCL11CXCL2CXCL3CXCL6CXCL8/IL8DHX58EMCNETV5FAM107AFOSFOSBFOSL2FOXQ1GLIS3HEY1HLA-FIFI35IFI6IFIT3IFITM1IL1βIL3ISG20KLF12KLF15KLF2KLF4Lpar1MAFMAFFMap4k4MCP1/CCL2MFAP5MX2NFIL3OASLPTGS2SIX1SIX2SOX13SOX4SOX8TCF23TCF7L2TGIF1TXNIPZBTB46ZBTB7C
Genes (55): AHR, AKNA, AQP1, ATOH8, BTG2, CCL5, CEBPA, CREB3L1, CSF3, CX3CL1, CXCL1, CXCL10, CXCL11, CXCL2, CXCL3, CXCL6, DHX58, EMCN, ETV5, FAM107A, FOS, FOSB, FOSL2, FOXQ1, GLIS3, HEY1, HLA-F, IFI35, IFI6, IFIT3, IFITM1, IL3, ISG20, KLF12, KLF15, KLF2, KLF4, MAF, MAFF, MFAP5, MX2, NFIL3, OASL, PTGS2, SIX1, SIX2, SOX13, SOX4, SOX8, TCF23, TCF7L2, TGIF1, TXNIP, ZBTB46, ZBTB7C
